Paper: PMC12266177
Source: Rummagene, which extracts columns of genes from supplementary tables. Genes are given as human symbols even where the study used another organism, and not in the table's order.

Column: mmc1.pdf-107-PKD2
Genes (14): MUC1, DYNC2H1, PKD2, INF2, RCAN1, COL4A3, DNAJB11, PKHD1, PAX2, IFT140, COL4A5, UMOD, ALG5, ALG9

Column: mmc1.pdf-108-UMOD
Genes (5): UMOD, CLCN5, SLC26A1, SLC4A1, HNF1B
